Gene lists read by software from the paper's tables and supplementary files (Rummagene). Names were converted to human gene symbols, whatever the organism studied; row order is not kept.

Genes (18): CD44, ICOS, CD28, FCGR3B, CD38, PTPRC, CD27, LAG3, TIGIT, NCAM1, CD19, BTLA, TNFRSF18, CD33, PDCD1, CD14, CD40, CEACAM8
Column: v1.xml-Table_2-Marker

Genes (23): CD14, CD274, CSF1R, KIT, CD86, HAVCR2, CD8A, FLT3, NCAM1, CD33, ANPEP, CD34, CD38, CD80, CD163, CD4, CEACAM8, IL10, FCGR3B, PTPRC, CD19, IL3RA, FUT4
Column: v1.xml-Table_3-Marker

Paper: PMC6107081
